Source: Rummagene, which extracts columns of genes from supplementary tables. Genes are given as human symbols even where the study used another organism, and not in the table's order.

Genes (19): APOC2 APOM CD274 ENPEP FANCG FN3KRP FREM3 HLA-B HSP90AA1 MBTPS1 PKLR SRPX2 ST6GALNAC2 TGFB1 TMED5 TOM1L2 TPM1 UFC1 UMOD
Column: TRC2-11-e70119-s002.pdf-0-Protein

Genes (8): ALB AMBP DDAH1 GSTO1 KNG1 LUM PGK1 PON1
Column: TRC2-11-e70119-s005.pdf-0-Protein

Genes (11): AMBP APOA2 APOD AZGP1 CFH EFEMP2 KNG1 NCMAP PGM2 PON3 TAGLN3
Column: TRC2-11-e70119-s003.pdf-0-Protein

Paper: PMC12178945
